Paper: PMC11786358
Source: Rummagene, which extracts columns of genes from supplementary tables. Genes are given as human symbols even where the study used another organism, and not in the table's order.

Column: 13643_2025_2766_MOESM1_ESM.docx-2-IDs
Genes (19): FAU, HTR1E, PSMD1, RPS13, RPS15, RPS16, RPS17, RPS18, RPS19, RPS20, RPS21, RPS23, RPS24, RPS25, RPS26, RPS27, RPS28, RPS29, RPS5
